Source: Rummagene, which extracts columns of genes from supplementary tables. Genes are given as human symbols even where the study used another organism, and not in the table's order.

Genes (1438): AAMDC, AASS, ABCA2, ABCA3, ABCA7, ABCB1, ABCB9, ABCC2, ABCD2, ABHD14A, ABHD17A, ABHD17B, ABI3BP, ABRACL, ABTB1, ACADL, ACD, ACOT4, ACOT8, ACSL1, ACTL6A, ACTN1, ACVR1B, ADAM33, ADAMTS10, ADAMTS4, ADAMTSL3, ADCY2, ADCY9, ADGRB2, ADGRL1, ADIPOR2, ADIRF, ADRA2C, ADRB1, AFF2, AFF3, AFMID, AGAP3, AGPAT2, AGTPBP1, AHDC1, AHR, AHRR, AIF1L, AIFM3, AJAP1, AKAP12, AKAP19, AKAP5, ALCAM, ALDH1L1, ALDOA, ALKBH7, AMACR, AMER2, AMIGO1, AMOTL2, AMPD3, ANAPC11, ANGPT1, ANGPTL2, ANKDD1B, ANKEF1, ANKRD13A, ANKRD13D, ANKRD33B, ANKRD40, ANKRD9, ANLN, ANP32B, ANTKMT, ANXA11, ANXA9, AOC2, AOX1, AP1S1, AP2A1, AP2A2, AP2M1, AP2S1, APBA1, APBA2, APC2, APOD, ARHGAP21, ARHGAP24, ARHGAP32, ARHGAP39, ARHGEF10L, ARHGEF17, ARHGEF33, ARHGEF37, ARHGEF4, ARL4A, ARMC3, ARMC9, ARR3, ARRDC1, ARRDC2, ARRDC3, ARRDC4, ASB4, ASPHD2, ASPNAT, ASTN1, ATCAY, ATG4C, ATM, ATP2B1, ATP5F1D, ATP6V0C, ATP6V0E2, ATP6V1B2, ATP6V1F, ATP6V1H, ATXN7L3, AURKAIP1, B3GALT1, B3GNT4, B4GALNT4, B4GALT1, B4GALT2, B4GAT1, BAD, BAIAP2L2, BAIAP3, BAMBI, BAP1, BBX, BCAS1, BCR, BDH1, BEND5, BEX2, BEX3, BLCAP, BLVRB, BMAL2, BMERB1, BMP3, BNIP1, BOLA3, BORCS8, BRAT1, BRCA1, BRI3BP, BRINP2, BRSK2, BSG, BST2, BTBD2, BTBD6, BTBD9, BTK, C11orf71, C12orf57, C14orf132, C15orf61, C17orf107, C19orf12, C19orf25, C1QL2, C1QTNF1, C1QTNF3, C1orf159, C1orf198, C1orf21, C1orf216, C22orf23, C2CD2L, C2CD4C, C2orf68, C2orf92, C3orf18, C8orf48, C8orf88, CA10, CA11, CA2, CACNA1D, CACNA2D2, CACNB4, CACNG7, CAMK1, CAMK1D, CAMK2G, CAMK4, CAMKK2, CAMTA2, CAPN1, CAPN15, CARF, CARM1, CARMIL1, CARMIL3, CASTOR2, CATSPERT, CAV2, CAVIN4, CBFB, CBR3, CBX6, CCDC106, CCDC124, CCDC152, CCDC24, CCDC34, CCDC40, CCDC74A, CCDC78, CCDC80, CCDC85B, CCDC88B, CCDC88C, CCDC92, CCM2, CCM2L, CCNE1, CCNF, CCP110, CCSER1, CD151, CD160, CD22, CD226, CD276, CD320, CD3G, CD84, CDC14B, CDC34, CDC37, CDC42EP2, CDC6, CDCA3, CDCA4, CDCA7L, CDK14, CDK18, CDK19, CDK6, CDKN2A, CDKN2D, CDR2, CDR2L, CDYL2, CEBPB, CECR2, CELSR3, CENPQ, CERS2, CFAP58, CFAP69, CFAP90, CHAF1B, CHCHD10, CHD7, CHPF, CHRAC1, CHRNA4, CHST1, CHST2, CHST3, CHST9, CKB, CLDN10, CLDN5, CLEC19A, CLEC7A, CLIP3, CLK1, CLMN, CLSTN1, CLTB, CLUH, CLVS1, CMTM8, CNIH3, CNKSR3, CNST, CNTFR, CNTN2, CNTNAP3B, CNTNAP5, COA6, COL27A1, COL5A1, COL6A1, CORO1A, COX7A1, COX8A, CPLANE2, CPM, CPNE2, CPOX, CPQ, CPTP, CPVL, CRELD1, CRIP2, CRISPLD1, CRMP1, CRYBG3, CSMD1, CSNK1G2, CSPG5, CSRNP3, CTBS, CTNNA2, CTXND1, CUL7, CX3CL1, CYBA, CYFIP2, CYP27A1, CYP2J2, CYP46A1, CYS1, CYTH1, CYTH3, DAAM2, DAB1, DAB2IP, DAPK1, DAPK2, DCDC2B, DDAH2, DDX25, DDX39B, DEAF1, DEDD2, DEPTOR, DGCR6L, DGKQ, DHFR, DHFR2, DICER1, DIP2B, DIPK1B, DISP3, DLG3, DLGAP4, DNAJC5, DND1, DNLZ, DOC2B, DOCK1, DOCK10, DOCK5, DOK3, DOK4, DOK5, DPCD, DPH1, DPM3, DPP7, DPYD, DPYSL5, DRC4, DRC8, DSEL, DUSP14, DUSP16, DUSP26, DUSP8, DVL1, DYNC1LI2, DYNC2I2, ECM2, EFHC2, EFHD1, EGLN2, EHD3, ELAPOR2, ELF1, ELFN2, ELMO1, ELMOD1, EML1, ENHO, ENO2, ENO4, ENOX2, ENTPD3, ENTPD6, ENTREP3, EPB41L1, EPHB1, EPHB4, EPN1, EPOP, ERBIN, ERFE, ERI2, ERMP1, ESAM, ESRRA, ESYT3, EXOSC4, FABP3, FAIM2, FAM124A, FAM131A, FAM135B, FAM174C, FAM221A, FAM222A, FAM241A, FAM3C, FAM86B1, FAM89B, FANK1, FASN, FBRSL1, FBXL15, FBXL19, FBXO2, FBXO31, FBXO34, FBXO44, FBXO7, FBXW5, FDX2, FES, FEZF2, FGF1, FGF14, FGFR2, FGFR3, FHIP1A, FHL3, FIGNL2, FJX1, FKBP4, FKBP7, FKBP8, FKBPL, FLG, FMNL2, FMO4, FNBP1, FNDC4, FNDC5, FNDC9, FNTB, FOXG1, FRK, FRYL, FSD1, FURIN, FXYD3, FZD3, FZD5, GAB1, GAB2, GABRA2, GABRB1, GADD45GIP1, GAL3ST1, GALE, GALNT11, GALNT15, GALNT16, GALNT3, GALNT7, GALNT8, GAS2L1, GCHFR, GFOD1, GGH, GINS4, GIT1, GJA4, GLIS2, GLRX, GLS, GLTP, GMPPB, GNA11, GNAI1, GNB2, GNB3, GNB5, GOLGA7B, GOLGA8J, GOLGA8N, GOLGA8R, GOT1, GPC1, GPC5, GPI, GPR12, GPR137, GPR176, GPR22, GPR35, GPR45, GPR61, GPR87, GPSM1, GPSM2, GPT, GPX1, GPX4, GRAMD1B, GRAMD4, GRIA2, GRIA3, GRIK5, GRIN2C, GRIP1, GRK2, GRM3, GRM7, GSE1, GSN, GSTM3, GTF2F1, GTF2IRD2B, GUK1, GYG2, H2BC3, H3C4, H4C14, H4C15, H4C16, H4C2, H4C3, HACD1, HAGHL, HAP1, HARBI1, HCCS, HCN3, HDAC10, HELB, HEY2, HHIPL1, HIC2, HIP1, HIPK2, HK1, HLF, HMGA1, HPCAL1, HPCAL4, HPSE2, HRAS, HRH1, HRH2, HS3ST1, HS3ST5, HS6ST1, HSD11B1L, HSF1, HSPBP1, HTR3B, HTR4, HYAL3, HYCC1, IDS, IFI16, IFI27, IFIT2, IFITM10, IFT140, IFT80, IFT88, IGDCC3, IGHMBP2, IGSF21, IKZF2, IL12RB2, IL1RAPL1, IL27RA, IMPA2, IMPDH1, INKA2, INPP4A, INPP5E, INSIG1, INSYN1, INTS13, IP6K1, IP6K3, IQSEC1, IRF2BPL, IRS1, ISCU, ISOC2, ISYNA1, JADE3, JAG2, JDP2, JMJD4, JOSD2, JPH1, JPT1, KCNA3, KCND2, KCNF1, KCNG2, KCNIP3, KCNIP4, KCNJ2, KCNK1, KCNK12, KCNK3, KCNMA1, KCNRG, KCNS3, KCTD1, KCTD17, KCTD2, KDR, KHK, KIAA0319, KIAA1549, KIAA1755, KIF13B, KIF21B, KIF6, KIF7, KIFC3, KLC3, KLF16, KLHDC3, KLHDC8B, KLHDC9, KLHL17, KLHL32, KLHL35, KLHL4, KTI12, KY, LACC1, LAGE3, LAMA2, LAMA5, LAMP2, LANCL3, LARGE1, LAT, LCA5L, LGALS3BP, LGI1, LGI4, LHX2, LIMD2, LIME1, LIN7A, LIN7B, LIPA, LMTK2, LOC102723564, LOC441239, LOC728392, LOC730098, LPAR1, LPCAT1, LRFN3, LRFN4, LRIG3, LRMDA, LRRC1, LRRC20, LRRC4, LRRC45, LRRC4B, LRRC61, LRRC8D, LRRCC1, LRRK1, LRRTM1, LRRTM4, LSMEM2, LTA, LTBP4, LURAP1L, LUZP1, LXN, LYL1, LYPD5, LYSMD2, MACROD2, MAGED1, MAGED4B, MAGI3, MAGT1, MAN2A1, MAP1A, MAP1LC3A, MAP1S, MAP2K1, MAP3K10, MAP3K15, MAP3K8, MAP4K4, MAP6, MAP6D1, MAP7, MAPK10, MAPK11, MAPK12, MAPK3, MAPRE3, MARCHF9, MARCKSL1, MAST3, MATN2, MBD3, MBLAC1, MBOAT7, MCF2L, MCF2L2, MCM5, MCRIP1, MCRIP2, MCUB, MDGA1, MDM4, ME1, ME3, MED12L, MED16, MEGF8, MELTF, METTL26, MFHAS1, MGAT3, MGLL, MIB2, MICALL1, MICALL2, MIF, MINDY1, MINDY4, MITF, MKRN3, MLIP, MLLT1, MLST8, MLXIPL, MMP15, MMP28, MNMIP1, MNT, MOAP1, MOB3B, MON1A, MORC4, MORN1, MOSPD2, MOSPD3, MPG, MPND, MPZ, MRAS, MROH1, MRPL12, MRPL34, MRPL41, MRPL55, MRPS12, MRPS2, MRPS24, MRPS34, MRPS6, MRTFA, MS4A4E, MSANTD1, MSH6, MSRA, MT1M, MT1X, MT2A, MT3, MTARC1, MTCL1, MTCP1, MTFR1, MTLN, MTMR10, MTUS1, MVB12B, MXD4, MYCN, MYG1, MYH10, MYH15, MYL6B, MYLIP, MYO1D, MYO1E, MYO6, MYOM1, MYOM2, MYOT, MYPOP, NAB2, NACC1, NAGS, NAIP, NASP, NAT14, NBL1, NBPF26, NCAN, NCKAP5, NCKIPSD, NDE1, NDRG1, NDUFA11, NDUFA13, NDUFA3, NDUFB7, NDUFS7, NDUFS8, NECAB3, NECAP1, NEDD4L, NEGR1, NFE2L3, NFKBIE, NFKBIZ, NHERF2, NHLH2, NISCH, NKD1, NKPD1, NLRP3, NME3, NOL4, NOMO2, NPAS2, NPC1, NPDC1, NPHP3, NPHP4, NPM3, NPNT, NPTN, NQO2, NR1D1, NR2E1, NR2F1, NR2F6, NRG3, NRG4, NRIP3, NRXN1, NRXN2, NRXN3, NSMF, NT5DC1, NT5M, NUDT3, NUMBL, OAZ1, OBSCN, OBSL1, OCIAD2, ODAD3, OGFR, OLFM2, OMA1, OPN3, OPRM1, OSBPL6, OSBPL9, OSCP1, OTUD7B, OVCA2, OXER1, P2RX7, P4HTM, PAAF1, PAFAH1B3, PAK3, PAK5, PALM, PAM, PAM16, PANK1, PANX1, PAQR6, PAQR8, PARD6A, PARP4, PASK, PBXIP1, PCBD1, PCDH1, PCDH7, PCGF2, PCSK6, PDE1C, PDE3B, PDE4D, PDE7B, PDGFB, PDGFRB, PDLIM2, PDPN, PDXK, PDZD7, PDZRN3, PEBP4, PELI3, PFKM, PFKP, PGBD5, PHLDB1, PHLPP1, PI4K2B, PI4KA, PID1, PIEZO2, PIGA, PIK3R2, PIM2, PIN1, PINK1, PIP4K2A, PISD, PITPNM2, PKD1, PKD1L3, PKDCC, PKIG, PLA2G4C, PLAAT3, PLAG1, PLCL1, PLEC, PLEKHA6, PLEKHB1, PLEKHH2, PLEKHM2, PLEKHO1, PLIN4, PLPPR4, PLPPR5, PLXDC2, PLXNA1, PLXNA2, PLXNB3, PMM1, PMP22, PNMA2, PNMA8A, PNPLA6, PODXL2, POLR2E, POLR2L, POMGNT2, POMZP3, POP7, POPDC1, PORCN, PPARGC1A, PPARGC1B, PPM1E, PPM1F, PPM1L, PPP1R13B, PPP1R16A, PPP1R1A, PPP1R1B, PPP1R26, PPP1R37, PPP1R9B, PPP2R1A, PPP2R3A, PPP2R5D, PPP3CA, PPP3R1, PPP4R4, PPP6R1, PRAG1, PRCD, PRDM11, PRDM16, PRDM8, PRDX2, PRDX5, PREX1, PRH1, PRICKLE2, PRICKLE4, PRKAR2B, PRKCE, PROX1, PROX2, PRR12, PRR5, PRR7, PRRG1, PRRT3, PRTFDC1, PRUNE2, PRXL2B, PSD3, PSEN1, PSEN2, PTCHD1, PTGES, PTGES2, PTGFRN, PTP4A2, PWWP3B, PXK, PXYLP1, PYCR1, QDPR, QKI, R3HDM1, RAB11FIP3, RAB11FIP5, RAB39A, RAB40C, RAB6C, RAB9B, RABL6, RAC3, RADIL, RADX, RAET1G, RAI1, RAI2, RAMP1, RAP1GAP, RARA, RARB, RARRES1, RASD1, RASGEF1A, RASGRP2, RASIP1, RASL10B, RBFOX2, RBM44, RCN3, RDX, REC114, RECQL4, REEP3, RELN, REXO1, RFFL, RFX2, RGMA, RGS11, RGS12, RGS14, RHBDD2, RHBDD3, RHCG, RHOG, RHPN1, RIBC1, RILP, RIMS2, RIPOR1, RIPPLY2, RITA1, RNF112, RNF13, RNF141, RNF157, RNF175, RNF187, RNF41, RPS6KA4, RPUSD1, RPUSD3, RTBDN, RTEL1, RTL10, RTN1, RTP5, RTTN, RUNDC3B, RUSC1, RXRA, RYR2, SACK1H, SAMD14, SAMD5, SAMSN1, SCAF1, SCAND3, SCARA3, SCG5, SCGB2B2, SCLY, SCN1B, SCN3A, SDCBP2, SELENOH, SELENOM, SEMA4A, SEMA4D, SEMA4F, SEMA5B, SEMA6A, SEMA6C, SEPSECS, SEPTIN10, SEPTIN4, SERINC5, SERP2, SERPINB12, SERTAD3, SESN2, SEZ6L, SFT2D2, SFXN5, SGCD, SGK3, SGPP2, SGSM1, SGSM2, SGSM3, SH2B2, SH2D3C, SH3BP4, SH3RF2, SH3TC2, SHB, SHC2, SHC4, SHF, SHISA6, SHROOM4, SHTN1, SIRPA, SIRT4, SIRT6, SIVA1, SLC12A2, SLC12A7, SLC13A3, SLC1A1, SLC1A2, SLC1A4, SLC22A13, SLC22A17, SLC25A12, SLC25A4, SLC25A42, SLC25A6, SLC27A3, SLC29A2, SLC2A6, SLC33A2, SLC35D2, SLC37A1, SLC38A5, SLC39A12, SLC41A3, SLC45A4, SLC4A11, SLC4A7, SLC52A2, SLC66A2, SLC6A11, SLC9B1, SLCO4A1, SLFNL1, SLITRK5, SLX9, SMIM45, SMIM5, SMN1, SMOC1, SMPD3, SMS, SNAI3, SNAP47, SNCAIP, SNN, SNRPN, SNTA1, SNURF, SNX29, SNX32, SNX6, SOWAHA, SOX15, SPAG5, SPATA12, SPATA13, SPATA20, SPATA2L, SPATC1L, SPINDOC, SPINT2, SPIRE2, SPMIP6, SPOCK2, SPOCK3, SPR, SPRN, SPRYD3, SPSB1, SPSB3, SPTBN5, SPTLC2, SPTLC3, SRARP, SRC, SRD5A3, SRPX, SRSF12, SRXN1, SSBP3, SSTR2, ST3GAL2, ST6GAL2, ST6GALNAC4, ST6GALNAC6, STAR, STEAP1B, STEAP2, STIP1, STK11, STK31, STK32C, STOML1, STUB1, SUSD1, SVEP1, SYNE1, SYNE3, SYNGAP1, SYNJ2, SYPL1, TAF6, TAFA4, TANC1, TAS1R3, TAS2R50, TBC1D12, TBC1D2, TBC1D24, TBC1D8B, TBKBP1, TBX3, TCEAL2, TCEAL5, TCF12, TCIM, TDRD9, TEAD2, TEF, TENM3, TESK2, TFEB, TFPT, TGFB3, TGM1, TGM2, THAP9, THBS2, THEMIS2, THOC3, THOP1, THRB, TICAM1, TIE1, TIMM13, TIMM22, TINCR, TIPARP, TJAP1, TJP2, TKT, TLE1, TLE5, TLNRD1, TMC6, TMCC3, TMEM132A, TMEM132B, TMEM140, TMEM145, TMEM158, TMEM160, TMEM165, TMEM177, TMEM179, TMEM196, TMEM198, TMEM200C, TMEM204, TMEM221, TMEM25, TMEM250, TMEM266, TMEM273, TMEM64, TMEM86B, TMPRSS11D, TMPRSS3, TMTC2, TMUB1, TNK1, TNK2, TNRC18, TNXB, TOLLIP, TOM1L1, TOMM34, TOP6BL, TP53I11, TPD52L1, TPRG1L, TPST2, TRAF1, TRAF2, TRAF7, TRAM1L1, TRAPPC5, TRIM17, TRIM37, TRIM46, TRMT10A, TRMT13, TRPC4, TRPC5OS, TRPM2, TSGA10, TSHZ1, TSHZ3, TSPAN17, TSPAN9, TSPYL1, TSPYL2, TSPYL4, TSSK3, TSTD1, TTBK1, TTC23L, TTC34, TTC39C, TTLL7, TTYH3, TUB, TUBA1B, TUBB, TUBB1, TUBB4B, TUBG1, TUSC3, TWF2, TXNIP, UBALD1, UBASH3B, UBL4A, UBXN6, ULK1, UNC119, UNC5B, UPP1, UPP2, UQCR10, USP11, USP17L15, USP40, USP54, VAMP3, VCAN, VEZF1, VPS37D, VPS9D1, VRK2, VSTM2B, WDR18, WDR37, WDR49, WFS1, WIPF1, WIZ, WNT3, WNT7A, WSB1, YJEFN3, YOD1, YPEL3, YWHAG, ZBTB37, ZBTB46, ZBTB7A, ZBTB7C, ZCCHC18, ZCCHC24, ZCWPW1, ZDBF2, ZDHHC20, ZDHHC22, ZDHHC8, ZDHHC9, ZEB2, ZER1, ZFAND4, ZFP69B, ZFP92, ZFR2, ZFTA, ZFYVE28, ZGLP1, ZMAT1, ZMAT5, ZMYND19, ZNF219, ZNF3, ZNF300, ZNF354C, ZNF358, ZNF488, ZNF501, ZNF503, ZNF572, ZNF577, ZNF598, ZNF608, ZNF652, ZNF653, ZNF668, ZNF708, ZNF771, ZNF786, ZNF852, ZNG1F, ZSCAN31, ZYX
Column: Table_3.XLSX-Female_frontal_white_matter-gene_symbol
Caption: Click here for additional data file

Genes (1331): A2ML1, AACS, ABCA2, ABCB1, ABCC4, ABCC6, ABCG2, ABHD17A, ABI3BP, ABRACL, ABTB1, ABTB2, ACACB, ACOT4, ACOXL, ACSL1, ACSL5, ACSS3, ACVR1B, ADAM21, ADAMTS19, ADAMTS5, ADAMTS6, ADAMTSL3, ADGRA3, ADGRD1, ADGRG1, ADGRG6, ADGRL4, ADIPOR2, ADIRF, ADPRM, ADRA2C, AGO2, AGPAT4, AGRN, AGTPBP1, AGTRAP, AHNAK, AIFM3, AKAP17A, AKAP5, ALAD, ALCAM, ALDH16A1, ALDH1A1, ALDH1L1, ALDH7A1, ALDH8A1, AMACR, AMIGO1, AMZ1, ANGPTL2, ANKDD1B, ANKEF1, ANKFN1, ANKRD29, ANKRD40, ANLN, ANO2, ANO4, ANO7, ANP32B, ANPEP, ANTXR1, ANXA1, ANXA11, AOC2, AOX1, AP1G2, AP1S1, APC2, APLF, APLN, APOD, APOE, APOLD1, ARAF, ARAP2, ARHGAP17, ARHGAP22, ARHGAP23, ARHGAP24, ARHGAP4, ARHGEF1, ARHGEF37, ARID3A, ARID5A, ARMC9, ARPC1B, ARRDC2, ARRDC4, ARSL, ASCL1, ASIC4, ASPHD1, ATP11C, ATP1B2, ATP23, ATP6V1A, ATP6V1B2, ATP6V1C1, AUNIP, B3GAT2, B4GAT1, BAG4, BAHCC1, BAIAP2L2, BAZ1A, BBS12, BCAN, BCAR1, BCAS1, BCHE, BCL11A, BCL6, BCL7C, BDH2, BEND5, BEST3, BIN2, BMERB1, BMP1, BMP2, BMP3, BMP8B, BOC, BTC, BTN2A2, BTN3A3, C11orf42, C11orf65, C12orf75, C17orf107, C17orf78, C19orf47, C1QL1, C1QL2, C1QTNF1, C1QTNF2, C1QTNF3, C1QTNF5, C1S, C1orf198, C2, C20orf96, C22orf23, C3AR1, C3orf80, C5orf34, C7, C8orf34, C8orf48, C8orf82, CA5B, CABP7, CACNA2D2, CACNB4, CACNG4, CALR, CAMK2G, CAMKK2, CASKIN2, CASP4, CASZ1, CATSPERT, CAVIN1, CAVIN2, CCDC107, CCDC159, CCDC170, CCDC174, CCDC181, CCDC74A, CCDC80, CCDC85A, CCDC85B, CCDC88C, CCDC9, CCDC9B, CCM2L, CCND1, CCNJL, CCNL1, CCNQ, CCP110, CD22, CD82, CD83, CDC14B, CDC42EP2, CDCA7L, CDH5, CDH8, CDHR1, CDK14, CDK18, CDK2AP1, CDK2AP2, CDKN2C, CDR2, CDR2L, CEBPB, CECR2, CEMIP, CENPB, CENPP, CEP85, CERS1, CERS6, CFAP20DC, CFAP53, CFAP65, CFAP69, CFH, CGN, CHD7, CHKA, CHMP4A, CHST1, CHST14, CHST3, CHST6, CHST9, CHSY3, CHTF18, CIART, CIC, CIMAP3, CITED2, CLDN1, CLDN15, CLDN5, CLEC14A, CLIC1, CLIP3, CLMN, CLSTN1, CLVS1, CMTM7, CNIH3, CNKSR1, CNKSR3, CNTFR, CNTN3, CNTNAP2, CNTNAP3B, COL11A2, COL15A1, COL16A1, COL27A1, COL4A3, COL4A4, COQ3, CORO1B, CORO7, CPLX3, CPS1, CRB2, CRHBP, CRISPLD1, CRISPLD2, CROCC, CRY1, CRYBG3, CSF1, CSF3R, CSRNP3, CSRP1, CSRP2, CTSK, CUL7, CYBA, CYFIP2, CYP2J2, CYRIA, CYYR1, DAAM2, DACH1, DAPK1, DAZAP1, DBI, DBX2, DCAF12L2, DCAF4L1, DCC, DCLK1, DCN, DDIT4L, DDR2, DDX11, DDX25, DDX59, DEFB109B, DERL3, DGCR6, DGKD, DHCR7, DHRS4, DIP2B, DISP3, DLG3, DLL1, DNAH14, DNAH6, DNAI7, DNAJB5, DNAJC28, DNHD1, DNLZ, DOCK1, DOCK5, DOCK6, DOCK8, DOCK9, DOHH, DOT1L, DPF3, DPY19L3, DPYSL5, DRAXIN, DRC1, DRC8, DSCAML1, DSN1, DTX4, DUSP16, DUSP9, DYNC1I1, DYNC1LI2, DYSF, E2F5, EBF3, EBF4, EBLN2, EDNRA, EDNRB, EEIG2, EEPD1, EFCAB5, EFEMP2, EFHD1, EHBP1L1, EHD3, ELAPOR2, ELL3, ELN, EMC10, EMCN, EMID1, EMILIN1, EMILIN3, ENAH, ENG, ENHO, ENO2, ENOX2, ENPP5, ENTPD3, ENTREP1, EPAS1, EPB41, EPHA3, EPHA5, EPHB4, EPM2A, EPN2, ERBIN, ERFE, ESAM, ESF1, ESYT3, ETS1, EXTL2, EZR, F8A1, FADS1, FADS2, FADS6, FAIM2, FAM107A, FAM110C, FAM13A, FAM156B, FAM20C, FAM222A, FAM53A, FAM78A, FAM89A, FANCB, FANCL, FAP, FAT2, FBXL2, FBXL22, FBXL7, FBXO34, FBXO5, FBXW4, FCHO1, FER1L5, FES, FGF1, FGF11, FGFBP3, FGFR3, FGGY, FHAD1, FILIP1L, FKBP5, FLNA, FLT1, FLYWCH2, FMN1, FN1, FNDC5, FOLR2, FOXF1, FOXO1, FOXO4, FOXP2, FREM1, FRMD8, FSCN1, FSD1, FUCA1, FZD5, FZD8, GAB2, GALE, GALK1, GALNT8, GAREM2, GAS1, GASK1A, GCDH, GCK, GDPGP1, GFAP, GGT1, GGTA1, GIMAP6, GIMAP7, GIMAP8, GINS4, GJA4, GLI3, GLI4, GLIPR1, GLIPR1L1, GLUD2, GLUL, GNA12, GNAS, GNAT2, GNB3, GNB5, GNG11, GNRH2, GOLGA8B, GOLGA8R, GON7, GOT1, GPAT2, GPC5, GPC6, GPLD1, GPR160, GPR17, GPR171, GPR179, GPR19, GPR21, GPR45, GPR61, GPR85, GPSM1, GPSM3, GPT, GPX3, GRAMD1B, GRAMD1C, GREB1L, GRIA3, GRIK4, GRIN3A, GRIP1, GRM7, GTF2IRD2B, GULP1, GYG2, GYPE, GYS2, H2AC6, H2BC11, H2BC18, H2BC21, H3-3A, HACD1, HCK, HCN3, HEG1, HELLS, HELZ2, HENMT1, HEPN1, HERC6, HES1, HEY2, HID1, HIF3A, HIP1R, HIPK2, HK1, HLA-DPA1, HLF, HMGN5, HOMER1, HOMER3, HPRT1, HPSE2, HRH2, HSD11B1L, HSD17B7, HSP90B1, HSPB8, HTR3B, HTRA1, HYAL1, HYAL2, HYCC1, ICAM2, ID3, IFT70A, IFT88, IGFBP5, IGFL2, IGSF1, IGSF11, IKZF1, IKZF2, IL11RA, IL12RB2, IL17RB, IL20RA, IL4R, IMPA2, INAVA, INF2, ING3, INPP4A, INSIG1, INSM1, INSYN2B, IP6K3, IPO4, IQGAP1, IRAG1, IRAG2, IRAK3, IRF7, IRS4, ITGA1, ITGA2B, ITGA6, ITGA8, ITGAM, ITGAX, ITGB1, ITGB2, ITGB3BP, ITM2A, ITPKB, ITPR3, IVNS1ABP, IWS1, JAG1, JOSD2, JUND, JUP, KANK1, KANK2, KCNA3, KCNE4, KCNIP4, KCNJ2, KCNMA1, KCNN3, KDM4D, KIAA0319, KIAA1755, KIF13A, KIF13B, KIF1C, KIF26B, KIF5B, KIF6, KITLG, KLF15, KLF4, KLF9, KLHDC9, KLHL4, KLHL5, KMT5C, KNOP1, KNSTRN, KYAT3, L3MBTL4, LACC1, LAMA2, LAMP2, LANCL3, LATS2, LCAT, LDLR, LDLRAD3, LEAP2, LFNG, LGI1, LHFPL1, LHFPL3, LHX2, LIFR, LILRB1, LIMA1, LIMD1, LIN7A, LLGL1, LLGL2, LMF1, LMNTD1, LMTK1, LMTK2, LOC102723564, LOC102724200, LOC105374341, LOC441239, LOC728743, LONRF3, LPAR1, LPAR2, LPCAT2, LRFN3, LRG1, LRGUK, LRIG1, LRMDA, LRP4, LRP5, LRRC1, LRRC32, LRRC3C, LRRC4B, LRRC8A, LRRC9, LRRCC1, LRRIQ1, LRRK1, LRRTM1, LSMEM2, LSS, LST1, LUZP1, LUZP2, LYL1, LZTS2, MAD2L1, MAFB, MAFK, MAGI3, MAMDC2, MAN2A1, MAP1A, MAP1B, MAP2K1, MAP2K3, MAP3K11, MAP3K7CL, MAP6, MAP6D1, MAP7, MAP9, MAPRE3, MARCHF3, MARCKSL1, MBOAT4, MCEE, MCF2L, MCM7, MDK, MDM4, ME3, MECOM, MEGF11, MERTK, MICALL1, MID1IP1, MIDN, MINDY1, MIXL1, MKX, MLH3, MMD2, MMP14, MN1, MNMIP1, MOSPD2, MPP1, MPP3, MPST, MRC2, MRPL52, MSI1, MT1M, MT1X, MT2A, MTBP, MTCP1, MTMR8, MTRR, MTSS2, MTURN, MVB12B, MYCN, MYH14, MYH3, MYH7B, MYH9, MYL12A, MYO15B, MYO18A, MYO1D, MYO1E, MYO9B, MYOM2, MYOZ3, MYT1, NAAA, NAALAD2, NAALADL2, NACAD, NACC2, NADSYN1, NASP, NAV1, NBPF1, NCF4, NCKAP5, NCKAP5L, NCKIPSD, NCOR2, NDE1, NDRG1, NDRG2, NDUFS7, NEBL, NECTIN2, NEDD9, NEGR1, NEK7, NES, NET1, NFATC1, NFATC4, NFIC, NFKBIA, NHERF1, NHERF2, NIBAN1, NIBAN2, NINL, NKAIN3, NKD1, NKX2-2, NMB, NME3, NOP53, NOSTRIN, NOTCH1, NOTCH4, NOXRED1, NPEPL1, NPNT, NPTN, NRG4, NSDHL, NSMCE4A, NSRP1, NT5DC1, NTN4, NTNG2, NXPE2, ODC1, OLFM2, OLFML1, OLFML2B, OMA1, OPN3, OSMR, OTUD7B, OVCA2, OVGP1, OXR1, P2RX7, PACS2, PACSIN3, PALMD, PAPSS2, PAQR6, PAQR8, PARVG, PAXX, PCBP4, PCDH15, PCDH18, PCDHGA9, PCDHGC3, PCSK6, PDCD1LG2, PDE1C, PDE3A, PDE4B, PDE6B, PDE9A, PDGFA, PDGFB, PDGFRA, PDIA2, PDK3, PDK4, PEAR1, PECAM1, PEDS1, PEPD, PER1, PFKFB2, PFKFB3, PFKFB4, PFN2, PGAP3, PHACTR3, PHETA2, PHF19, PHF7, PHGDH, PHLDA1, PHLDA3, PHLDB1, PHLDB3, PHRF1, PHTF1, PI4KA, PIERCE2, PIEZO1, PIEZO2, PIK3AP1, PIM3, PIP4K2A, PKN3, PLA2G4C, PLAGL1, PLAT, PLBD1, PLCB3, PLCD3, PLCD4, PLCL1, PLCXD3, PLEC, PLEKHB1, PLEKHH3, PLEKHO2, PLIN1, PLIN4, PLIN5, PLK3, PLK4, PLP2, PLPP4, PLS1, PLXNB1, PLXNB3, PMEPA1, PMP2, PNMA2, PNMA8A, PNP, PNPLA3, PODXL, POLA1, POLE2, POLR2J2, POLR2J3, POLR2M, POLR3GL, PON2, POU2AF3, POU3F3, POU6F2, PPAN, PPARG, PPARGC1B, PPFIBP2, PPIF, PPM1B, PPM1E, PPP1R14B, PPP1R18, PPP1R1A, PPP1R1C, PPP2R3B, PPP3CA, PPP3CB, PPP3R1, PRCD, PRDM16, PRDM8, PREP, PREX1, PRIM2, PRKAA2, PRKCE, PRKCH, PROX2, PRPH2, PRPS2, PRR3, PRRX1, PRSS37, PSAPL1, PSD2, PSMB10, PSMB9, PTGDS, PTMA, PTP4A2, PTP4A3, PTPN13, PTPRB, PTPRZ1, PWWP3B, PXDN, PXK, PXN, PYGM, QDPR, QKI, RAB11FIP5, RAB13, RAB32, RAB3IL1, RABEP2, RAC3, RAD51AP1, RAD51D, RAI14, RALGDS, RAMP2, RAMP3, RARB, RASGRP2, RASSF4, RASSF9, RBFOX2, RBM38, RCN3, REC114, RELA, RFESD, RFTN1, RFX4, RGCC, RGMA, RGPD1, RGS14, RGS19, RGS5, RHBDF1, RHBDF2, RHOB, RHOG, RIBC1, RILP, RILPL1, RIN2, RIN3, RNASET2, RNF126, RNF175, RNFT2, RNH1, ROBO1, ROM1, RPGRIP1L, RPL22L1, RPS12, RRBP1, RRS1, RTBDN, RTL9, RTN1, RUSC1, RXYLT1, RYR2, S100A1, S100A16, S1PR1, SAFB2, SAMD1, SAMD4A, SAMHD1, SAPCD2, SBNO2, SCAND3, SCG2, SCRIB, SDC3, SDC4, SDHAF1, SEC14L6, SEC16B, SEMA3C, SEMA4C, SEMA4D, SEMA5A, SEMA6C, SEMA6D, SEPTIN10, SEPTIN4, SEPTIN6, SERF1B, SERPINB12, SERPINB8, SERPIND1, SERTAD3, SETD7, SFTPC, SGF29, SGK3, SH3BGRL2, SH3BP2, SH3D19, SH3GL3, SH3TC2, SHB, SHC2, SHC4, SHCBP1, SIDT1, SIVA1, SLAMF8, SLC10A5, SLC12A2, SLC12A4, SLC12A9, SLC1A2, SLC22A7, SLC25A12, SLC25A26, SLC25A35, SLC25A48, SLC26A4, SLC27A3, SLC29A1, SLC2A1, SLC36A1, SLC38A3, SLC47A1, SLC4A11, SLC4A2, SLC52A1, SLC67A1, SLC6A12, SLC6A6, SLC6A8, SLC7A2, SLC8A1, SLCO1C1, SLCO4A1, SLCO4C1, SLX9, SMAD9, SMIM45, SMIM5, SMIM8, SMN1, SMOC1, SMOX, SMS, SNAI2, SNAI3, SNRNP70, SORCS2, SOX13, SOX15, SOX21, SOX4, SOX9, SPACA6, SPAG5, SPARC, SPATA1, SPATA13, SPATA17, SPC24, SPDYE18, SPEF2, SPI1, SPINT2, SPIRE2, SPMIP6, SPON1, SPPL2B, SPRY4, SPSB1, SRARP, SRD5A1, SRGAP3, SRPX, SRRM1, SRRM5, SRSF12, STARD4, STARD8, STEAP1B, STEAP2, STEAP3, STING1, STK10, STK33, STK36, STMN4, STOML1, SULF1, SUN2, SURF2, SUSD1, SVEP1, SVOP, SYDE1, SYNE3, SYNGR2, SYNJ1, SYNJ2, SYPL2, TAF4B, TAFA4, TAFA5, TAGLN2, TANC1, TAPBPL, TARBP1, TAS2R10, TASL, TBC1D10A, TBC1D10C, TBC1D12, TBC1D31, TBC1D4, TBC1D9, TBX3, TC2N, TCEAL9, TCFL5, TCIM, TCIRG1, TCN2, TEAD2, TEK, TELO2, TEN1, TENM3, TENM4, TFEB, TGFB3, TGM2, THAP7, THBS2, THEMIS, THRB, TIE1, TIPARP, TIPE3, TJP2, TLDC2, TLN2, TLR3, TM4SF1, TMC6, TMC8, TMCC3, TMED1, TMEM100, TMEM132E, TMEM134, TMEM145, TMEM163, TMEM165, TMEM178A, TMEM182, TMEM204, TMEM221, TMEM25, TMEM258, TMEM259, TMEM266, TMEM268, TMEM273, TMEM38B, TMIE, TMPRSS11D, TMUB1, TNFRSF11A, TNFSF13B, TNIP2, TNK1, TNR, TNS1, TNS2, TOM1L1, TOX, TP53, TP73, TPRG1L, TRAF4, TRAPPC5, TRERF1, TRIL, TRIM37, TRIM41, TRIM47, TRIM5, TRIP10, TRMT13, TRPC5OS, TRPM2, TRPM8, TRPV6, TSC22D4, TSNAXIP1, TSPAN12, TSPAN18, TSPAN4, TSPO, TSPYL1, TSPYL4, TTC38, TTC39B, TTPA, TUBB6, TUBG1, TUSC3, TXNIP, TYROBP, TYW1, TYW1B, UACA, UAP1L1, UBALD2, UNC119, UNC5B, USP50, USP54, VAMP1, VASP, VCAN, VDR, VRK2, VSX1, VWA2, WASF1, WBP2NL, WDR54, WFS1, WIPF1, WNT3, WSB1, WSCD1, WWTR1, XBP1, XKRX, XRCC3, YBX1, YBX3, ZBTB12, ZBTB17, ZBTB47, ZBTB7B, ZBTB8B, ZC3H12A, ZCCHC24, ZCWPW1, ZDHHC20, ZFP36L1, ZFR2, ZFYVE16, ZHX2, ZIC1, ZIC4, ZNF146, ZNF208, ZNF215, ZNF273, ZNF276, ZNF382, ZNF404, ZNF408, ZNF423, ZNF442, ZNF488, ZNF501, ZNF524, ZNF534, ZNF565, ZNF600, ZNF608, ZNF652, ZNF672, ZNF676, ZNF682, ZNF695, ZNF708, ZNF775, ZNF784, ZNF888, ZNG1F, ZSCAN31, ZSCAN5A, ZSWIM4, ZZZ3
Column: Table_3.XLSX-Male_frontal_white_matter-gene_symbol
Caption: Click here for additional data file

Genes (30): B3GNT4, BANK1, C2orf92, CALCRL, CCDC69, CCDC9B, COL21A1, EPHB1, ERMAP, FAM111B, GLDC, IPO4, KCNJ5, LRTM1, LTBP3, NPHS1, NT5E, ORAI3, PHYHD1, PMVK, PSD2, PSKH1, PUS1, PUS3, RIN2, SALL2, TMEM86A, ZBTB8B, ZHX3, ZNF749
Column: Table_1.DOCX-1-Entrez_ID
Caption: ages at TBI and ages at death of the study's cohort is presented in **Supplementary Table 1**  Click here for additional data file

Genes (52): ABLIM3, ACSM5, ADAM28, ANKFN1, BCCIP, C11orf65, CBFB, CCDC163, CDKL3, CLYBL, CTNNAL1, CYP4A11, DYNLT1, DZIP1L, FNTA, FREM1, GNG5, GRAMD2A, H6PD, HSD17B13, IQUB, ITGAX, KCNQ1, MACC1, MPC1, MYLK3, NBPF14, NHSL1, NIPSNAP3A, NPL, ODC1, OST4, PGM3, RFC4, RNLS, RPS19, SELENOS, SERP1, SF3B6, SLC22A9, SLC35E4, SLC39A8, SNCAIP, SPTSSA, STYXL1, TEX26, TGIF2, TRIM34, TXNL4B, UGDH, WDR74, ZNF222
Column: Table_1.DOCX-2-Entrez_ID
Caption: ages at TBI and ages at death of the study's cohort is presented in **Supplementary Table 1**  Click here for additional data file

Genes (26): ADRB2, AOAH, B3GALT5, CCDC198, CD84, CIITA, CLEC7A, CSF2RA, FMNL3, HOGA1, LOXL3, LRRK1, MERTK, MMP2, OTULINL, PLXDC1, PSME1, PTPN18, RUNX2, SLC30A1, SYK, TMEM106A, TMEM43, TRDMT1, ZFP36L2, ZNF846
Column: Table_1.DOCX-3-Entrez_ID
Caption: ages at TBI and ages at death of the study's cohort is presented in **Supplementary Table 1**  Click here for additional data file

Genes (10): ACSM5, ADAM28, ANKFN1, CCDC163, FMNL3, NPL, ORAI3, PTPN18, RIN2, ZHX3
Column: Table_1.DOCX-4-Unnamed_0
Caption: ages at TBI and ages at death of the study's cohort is presented in **Supplementary Table 1**  Click here for additional data file

Paper: PMC9813497 (part 3 of 3)
